Paper: PMC7785359
Source: Rummagene, which extracts columns of genes from supplementary tables. Genes are given as human symbols even where the study used another organism, and not in the table's order.

Column: ECAM2020-1062325.nxml--Target_proteins
Caption: strong affinity with multiple proteins, of which it showed the best affinity with TNF (**Table 1**)  The binding energies of the optimal docking modelsALBAPOA1CYP1A1CYP1A2IL-6NFKB1TNF
Genes (7): CYP1A2, NFKB1, IL6, TNF, APOA1, ALB, CYP1A1
